Paper: PMC4544880
Source: Rummagene, which extracts columns of genes from supplementary tables. Genes are given as human symbols even where the study used another organism, and not in the table's order.

Column: v1.xml-Table_1-Unnamed_1
Genes (6): MRPL53, ST8SIA4, LCLAT1, NDFIP1, MANEA, PTCH1

Column: v1.xml-Table_2-Unnamed_1
Genes (5): RAD50, ORMDL3, IL6R, IL18R1, CHI3L1
